Paper: PMC4331209
Gene lists read by software from the paper's tables and supplementary files (Rummagene). Names were converted to human gene symbols, whatever the organism studied; row order is not kept.

Column: v1.xml-Table_2-PROGRESS_Cohort
Genes (15): AKT1, ARVCF, CRY1, CXCL12, CYP1A1, HSD17B4, IL4, LEPR, MGMT, MSH2, PER3, RNASEL, SEMA3F, SRD5A2, XRCC1
